Paper: PMC3694948
Gene lists read by software from the paper's tables and supplementary files (Rummagene). Names were converted to human gene symbols, whatever the organism studied; row order is not kept.

Column: pone.0067105.s002.doc-3-GENE_SYMBOL
Caption: upper 99th percentile of the indicative distribution, suggesting signatures of selection (Table S1 in **File S2**)  Supporting tables. Table S1. SNPs with di values above the 99th percentile in the Cornish Rex analysis. Table S2. SNP coordinates in the cat genome with highest di values for Cornish Rex phenotype. Table S3. Consensus details homozygous regions across all Cornish Rex cats. Table S4. Gene symbols and names within the 3 Mb haplotype on chromosome A1. Table S5. SNP identification of LPAR6 in the domestic cats. Table S6. LPAR6 genotyping results in cat breeds with pelage mutations. Table S7. PCR primers for the analysis of LPAR6 in the domestic cat. Table S8. Breeds and populations included in the signatures of selective sweep analyses (di and homozygous regions detection).(DOC)  Click here for additional data file
Genes (23): KPNA3, KPNA4, MED4, PHF11, ARL11, MLNR, CYSLTR2, CAB39L, SETDB2, RCBTB1, EBPL, RNASEH2B, NUDT15, RCBTB2, FNDC3A, TRIM13, CDADC1, KCNRG, ITM2B, SPRYD7, RB1, DLEU7, SUCLA2
